Paper: PMC8426481
Gene lists read by software from the paper's tables and supplementary files (Rummagene). Names were converted to human gene symbols, whatever the organism studied; row order is not kept.

Column: 41525_2021_Article_237.nxml--Sub-cluster
Caption: each club cell subset, differentially expressed genes were analyzed between nonsmokers and smokers (Table **3**)  Smoking-related reprogramming of small airway epithelium club cellsGeneRPS4Y1DDX3YTXLNGYALDH3A1CYP1B1NQO1EIF1AYPRKYUSP9YUTYMSLNIER3SFRP2TTTY15RP4-765C7.2MTATP6P1H19KRT8AKR1C2TSPAN1S100A6TMSB4XNTSF3
Genes (25): DST, TOP2A, BPIFB1, RB1CC1, STMN1, MKI67, KRT15, TPX2, CENPE, KRT5, S100A2, CENPF, MUC5B, H4C3, S100P, C3, HTATIP2, BPIFA1, NUSAP1, SCGB1A1, MSMB, SCGB3A1, TUBA1B, LCN2, SERPINB13

Column: 41525_2021_Article_237.nxml--Progenitor_club_cells_cluster_CC1
Genes (19): RPS27, DST, MT-ND2, RPL10, RPL39, RPLP1, RPL13, RPL26, S100A2, RPS2, KRT5, RPS18, RPL23, RPS23, MT-ND3, RPL28, RPL41, RPS6, MT-CO3

Column: 41525_2021_Article_237.nxml--Unnamed_3
Genes (24): TSPAN1, LY6D, IER3, AKR1C2, CYP1B1, EIF1AY, KRT18, NR4A1, UTY, DDX3Y, RPLP0, FTL, CHP2, ATF3, RPS4Y1, FOSB, USP9Y, SFRP2, ALDH3A1, JUN, SERPINB1, FTH1, BRCC3, FOS

Column: 41525_2021_Article_237.nxml--Unnamed_6
Genes (18): C3, SCGB1A1, LTF, RPS24, TNFAIP2, GDA, SLPI, RHOV, RPS4X, PIGR, TMEM45A, LCN2, PROM1, PI3, SCGB3A1, RPS29, MUC5B, LYPD2

Column: 41525_2021_Article_237.nxml--Unnamed_9
Genes (18): NTS, CYP1B1, F3, DDX3Y, S100A6, USP9Y, TSPAN1, UTY, SFRP2, MSLN, KRT8, NQO1, IER3, TMSB4X, AKR1C2, EIF1AY, ALDH3A1, RPS4Y1
